Paper: PMC6353992
Source: Rummagene, which extracts columns of genes from supplementary tables. Genes are given as human symbols even where the study used another organism, and not in the table's order.

Column: 41598_2018_37389_MOESM5_ESM.xlsx-Table_S3A_Summary_P2-Unnamed_6
Caption: mutations in SNX18 and TRPM3 (VAF of 50%, meaning around 100% of cells) (Table **S3A,B**)  Sup Table S3A
Genes (32): ASXL1, BBS10, DDX3X, DMKN, EGR2, GPS2, KBTBD8, KCNJ11, KCNS1, MED12, MSX2, MYBPH, NKTR, NLRP7, PLSCR2, PRDM6, PTPRG, PUS7L, RAB11FIP5, RPS15, RSF1, RTL4, SAXO6, SEMA6D, SH3PXD2A, SNX18, TP53, TRPM3, VEZT, XPO1, ZC3H8, ZNF625

Column: 41598_2018_37389_MOESM6_ESM.xlsx-Table_S3B_P2_Coverage-Unnamed_6
Caption: Sup Table S3B
Genes (31): ASXL1, BBS10, DDX3X, DMKN, EGR2, GPS2, KBTBD8, KCNJ11, KCNS1, MED12, MSX2, MYBPH, NKTR, NLRP7, PLSCR2, PRDM6, PTPRG, PUS7L, RAB11FIP5, RPS15, RSF1, RTL4, SAXO6, SEMA6D, SNX18, TP53, TRPM3, VEZT, XPO1, ZC3H8, ZNF625

Column: 41598_2018_37389_MOESM4_ESM.xlsx-Table_S2B_P1_Coverage-Unnamed_6
Caption: Sup Table S2B
Genes (43): ADAMTS18, ASXL1, BAZ2A, BBX, CACNA1A, CATSPERB, CCDC87, CDCA7, CDH2, CXCL9, ENTREP2, ESPNL, EVI5L, FRA10AC1, GABRA6, GPRIN3, GPX4, HDAC10, HEATR1, HERC3, IGFN1, INPP5B, INSL5, ITPKB, KRT33B, MAML3, NPR1, NSD1, OTUD1, PCDHB11, RAC1, SACM1L, SEC16B, SPG11, SYNE1, TAAR6, TAF7, TBC1D4, UBA1, UEVLD, ZGRF1, ZNF266, ZNF596

Column: 41598_2018_37389_MOESM3_ESM.xlsx-Table_S2A_Summary_P1-Unnamed_6
Caption: NSD1 and BAZ2A with variant allelic frequencies (VAFs) ranging from 17% to 50% (Table **S2**)  Sup Table S2A
Genes (44): ADAMTS18, ASXL1, BAZ2A, BBX, CACNA1A, CATSPERB, CCDC87, CDCA7, CDH2, CXCL9, ENTREP2, ESPNL, EVI5L, FRA10AC1, GABRA6, GPRIN3, GPX4, HDAC10, HEATR1, HERC3, IGFN1, INPP5B, INSL5, ITPKB, KRT33B, MAML3, NPR1, NSD1, OTUD1, PCDHB11, RAC1, SACM1L, SEC16B, SH3PXD2A, SPG11, SYNE1, TAAR6, TAF7, TBC1D4, UBA1, UEVLD, ZGRF1, ZNF266, ZNF596
